Source: Rummagene, which extracts columns of genes from supplementary tables. Genes are given as human symbols even where the study used another organism, and not in the table's order.

Genes (45): ABCA3, ABCB6, ABCC10, ABCC2, ABCC4, ABCC5, AQP5, ATP1A1, ATP2A2, ATP6V1A, CA14, CDC50A, CHL1, CNNM2, DCHS2, ENPEP, GPC4, ITFG1, ITGA7, ITGAV, ITGB1, ITM2B, KDR, MFSD12, MINPP1, NPTN, RECK, SERINC3, SLC11A1, SLC15A1, SLC19A2, SLC23A2, SLC26A11, SLC30A1, SLC30A2, SLC36A2, SLC39A1, SLC39A5, SLC44A5, SLC4A3, SLC7A1, TM9SF2, TM9SF3, TMEM165, TMEM87A
Column: 41598_2025_34213_MOESM5_ESM.xlsx-Supplementary_table_ACPcomplete-Unnamed_9

Paper: PMC12858984
